Paper: PMC5885809
Gene lists read by software from the paper's tables and supplementary files (Rummagene). Names were converted to human gene symbols, whatever the organism studied; row order is not kept.

Column: j.crohns.2014.09.008.nxml--Unnamed_0
Caption: ET-1, -2, -3, and various cytokines and products of oxidative stress (Fig. 4 and **Table 1**)  Summary of the pro and anti-fibrogenic effects of the major molecular mediators of fibrosisIL-1IL-4IL-5IL-6IL-7IL-10IL-12IL-13IL-17IL-21IL-22IL-23IL-33TNFαIFN-α
Genes (9): IL5, IL7, IL4, IL17A, IL22, IL10, IL6, IL1B, IL13
